Paper: PMC9962394
Gene lists read by software from the paper's tables and supplementary files (Rummagene). Names were converted to human gene symbols, whatever the organism studied; row order is not kept.

Column: ijms-24-03098.nxml--Name
Caption: therefore, we describe the current findings concerning the role of AKAPs in immune cells. **Table 1**  Main A-kinase anchoring proteins (AKAPS) that participate in immune cell functionsEzrinAKAP149AKAP79AKAP10AKAP11AKAP450AKAP9LRBA
Genes (6): LRBA, AKAP1, AKAP10, AKAP9, AKAP5, AKAP11
